Paper: PMC7936693
Gene lists read by software from the paper's tables and supplementary files (Rummagene). Names were converted to human gene symbols, whatever the organism studied; row order is not kept.

Column: btt-15-53.nxml--Genes
Caption: observed to be important in the clinical outcomes obtained from MS patients following AHSCT (**Table 1**)  The Effect of AHSCT on the Molecular Mechanisms Involved in MS PathogenesisPD-1FOXO1FOXP3PDCD1BAKBAXBcl2FASFASL
Genes (7): FOXP3 FAS PDCD1 FASLG BAX FOXO1 BAK1
